Paper: PMC3528467
Gene lists read by software from the paper's tables and supplementary files (Rummagene). Names were converted to human gene symbols, whatever the organism studied; row order is not kept.

Column: 1471-2202-13-125.nxml--Down-regulated_genes
Caption: Illumina RatRef-**1**  Genes identified as differentially expressed by microarray analysis in the IL mPFC of rats submitted to sub-chronic restraint stress when compared to non-stress control (p≤0.05; 1.2 fold-change cut-off)RGD1306565RGD1565486RGD1562123CPDASAH3LNCOA1LOC291209ATRNSRRM2CDH9GPD2LOC362315KPNB1WDFY1LOC498048SIPA1L1RGD1306116ATF7IPNEO1ABCA2CD47EHMT1SLC17A7NFIARGS17RGD1305534ZFP148CHD3LOC497754BPHLRELNLOC362587FAM108B1USP2MAFGALCAMRGD1307284LOC363849CAMK2GATP6V0A1MPP6EML2LOC501145
Genes (30): MAP1B ZFPM2 PCDH19 PCDH17 RIMS1 KCNC2 CRIM1 SGK1 SORCS3 GABRB1 MDGA2 BMPR2 HELZ EDNRB ANK2 BPTF NTRK3 AFF4 TNR DUSP8 MAP2 TMOD2 TOB2 ARHGAP32 KLF5 AGAP2 TENM4 CAMK2A SORCS1 SLC38A1

Column: 1471-2202-13-125.nxml--Unnamed_2
Genes (32): EEF2K MTMR9 PUM1 MYCL ARHGAP5 RERE USP45 TIMP2 GTF2IRD1 KLF7 LCP1 ZFP57 LARP4B PDE10A TM9SF4 SORL1 SEMA6A RIMS2 DSCAM KIF1B KIF5A KCND2 CALN1 KIF5C NRP1 PRKCE CSPG4 ADD1 SYNJ1 NFIX GSK3B BRAF

Column: 1471-2202-13-125.nxml--Unnamed_4
Genes (29): PIM3 MAST1 RBBP6 MYT1L NEGR1 AKAP9 VPS13D EPHA5 DNAJC5 UNC5C USP13 GLG1 LUC7L2 ZDHHC13 MLLT3 GRIA3 ATP2B3 CELSR2 OPCML NRIP1 SPON1 LRP1 ADGRL1 PPFIA3 TRIO JMJD1C NTRK2 MYO5A SLC1A2

Column: 1471-2202-13-125.nxml--Unnamed_6
Genes (29): CAMK2G ABHD17B MAFG ACER2 RGS17 EML2 ABCA2 NFIA ATP6V0A1 CDH9 GPD2 WDFY1 KPNB1 ZNF148 CPD ATRN ATF7IP USP2 SIPA1L1 BPHL SLC17A7 NCOA1 SRRM2 CHD3 NEO1 CD47 RELN EHMT1 ALCAM
